Paper: PMC11832328
Source: Rummagene, which extracts columns of genes from supplementary tables. Genes are given as human symbols even where the study used another organism, and not in the table's order.

Column: NIHMS2042786-supplement-MMC1.docx-0-Homeodomain
Genes (44): DMTF1, DLX3, HOXC9, MEIS1, ZFHX3, USP7, PITX2, NKX3-1, HNF1A, HOXA9, POU5F1, NDUFA5, GBX1, NKX2-5, BARHL2, TGIF2LX, TGIF1, CDX2, DUX4, DNAJC1, SATB1, HOXA13, HOXB13, SOX2, PAX3, LHX4, HOXB1, ALX4, ZHX1, PHOX2B, CRX, PAX6, OTX2, PKNOX1, SOX18, MEIS2, PBX1, DLX5, GSX2, PDLIM5, ZZZ3, PDX1, CDX1, TLX2
